Paper: PMC13687446
Source: Rummagene, which extracts columns of genes from supplementary tables. Genes are given as human symbols even where the study used another organism, and not in the table's order.

Column: ACN3-9999-0-s001.docx-5-Comparison_beta_SE; ACN3-9999-0-s001.docx-6-Analyte
Genes (5): GFAP IL10 IL6 TNF TNFSF13B
